Source: Rummagene, which extracts columns of genes from supplementary tables. Genes are given as human symbols even where the study used another organism, and not in the table's order.

Genes (229): NOL6, ZC3HAV1, RRP12, RPL15, SF3B1, TRIM27, SRP9, FRYL, MAGEB2, FXR1, LARP4B, THOC5, RPL34, HSPD1, IGF2BP2, DNAJC9, SAV1, HNRNPA3, RPL26, FUS, RPL22, PABPC4, XRN2, SRRT, H1-5, G3BP2, KRT35, DBT, RTRAF, WTAP, FBLL1, HNRNPUL1, FXR2, CIRBP, DLAT, POP1, G3BP1, RPL32, DDX50, DHX9, RPS15A, ACAT1, DDX17, RPL27A, DDX1, CAD, RPL7A, RCC2, DDX42, RPS14, KRT85, RPS21, LARP1, RPL7, CCAR2, SNRPD3, RBM15, SPATS2L, STAU1, RPL17, KRT83, TRIM26, SRSF3, SERPINH1, RPS20, KHSRP, QKI, THOC7, DLD, IK, UBTF, TMA16, NUP153, ILF2, CDC5L, NOP56, RPL19, PDHB, SRPK1, RPS24, EMD, DDX18, HSPA8, KIFC1, KHDRBS1, PDHX, NPM1, KPNB1, CAPRIN1, RTCB, SPATS2, C1orf35, USP10, DHX15, AGO2, H4C1, RRBP1, KRTAP11-1, RAMAC, PDLIM5, MATR3, RPL24, PURB, THOC1, RPL23, GNL3, RPS9, HNRNPM, IGF2BP1, RACK1, NUCLEOLIN, LSM14A, HNRNPR, DHX36, SRPK2, MTREX, EIF4A3, HNRNPAB, HNRNPF, COIL, MKI67, PTBP1, TRA2A, PRRC2C, NIFK, RPL11, ATXN2L, KRT33A, NCBP2, RPL4, KPNA3, RPS4X, HNRNPLL, RPS11, RPL31, PRRC2A, RPL6, H1-2, ARHGEF2, PNN, CWF19L2, HNRNPH1, KAT2B, KRT82, HNRNPDL, ILF3, SNW1, HNRNPK, RPS2, THOC6, RBM14, ATP5F1A, RPS12, NCBP1, RPL3, GLYR1, IGF2BP3, HNRNPU, SRSF6, SERBP1, HNRNPUL2, NUP50, ELAVL1, UPF1, KRT10, S100A9, KRT33B, SCAPER, RPL26L1, HNRNPA2B1, PABPN1, DDX6, ZCCHC3, GTPBP4, DHX30, RPS3, RPS6, RPL37, PCBP2, H1-3, PHAX, RPL10A, RPS7, ZC3H11A, HNRNPA0, VIRMA, THOC2, DKC1, BCAS2, KPNA2, DDX5, STAU2, SPOP, EIF2AK2, NUFIP2, TOP3B, SFPQ, SRSF7, NOP16, RBBP6, CXorf49, SRP14, DLST, DDX41, LSM12, RPL18A, RPL35, FAM120A, RPS25, RSL1D1, DDX21, NEDD1, ZC3H13, KRT31, RPL13A, H1-4, PDHA1, RPS23, KRT36, SUGP2, H1-0, SF3B3, HP1BP3, HNRNPH2, HNRNPH3, ACIN1, FMR1, RPL8, H1-10
Column: 41467_2025_64997_MOESM6_ESM.xlsx-Sheet1-Supplementary_Data_4_Top_250_of_DLD-immunoprecipitated_proteins_detected_by_MS

Genes (8): DLAT, DLD, PDHA1, OGDH, DLST, ACTB, PDHB, PDHX
Column: 41467_2025_64997_MOESM10_ESM.xlsx-Fig_S4-Unnamed_2

Paper: PMC12618484
